Paper: PMC11323358
Source: Rummagene, which extracts columns of genes from supplementary tables. Genes are given as human symbols even where the study used another organism, and not in the table's order.

Column: 13059_2024_3368_MOESM2_ESM.xlsx-Monocyte-TF
Genes (30): ATF4, CEBPA, CREBBP, CTCF, DNMT1, ELF1, ETS1, EZH2, FLI1, FOS, GATA2, IRF1, IRF8, IRF9, KLF2, KLF4, KLF6, MYCN, NFKB1, PARP1, RARA, RUNX1, RUNX2, SMARCA4, STAT1, STAT3, VDR, XBP1, YBX1, ZBTB16

Column: 13059_2024_3368_MOESM2_ESM.xlsx-Erythrocyte-TF
Genes (27): ATF4, CREBBP, CTNNB1, DNMT1, E2F4, EGR1, ETS1, EZH2, GATA1, ING1, KLF6, MTA1, MYB, MYC, MYCN, NFE2L2, NFKB1, NR3C1, PARP1, RELA, RUNX1, SMARCA4, SOX6, STAT1, TAL1, TP53, YBX1
